Paper: PMC13772456 (part 9 of 12)
Gene lists read by software from the paper's tables and supplementary files (Rummagene). Names were converted to human gene symbols, whatever the organism studied; row order is not kept.

Column: 12957_2026_4546_MOESM3_ESM.csv--Unnamed_183
Genes (35): ADAP2, ALDH18A1, ANG, ARHGEF15, ATL1, ATXN7L2, BEX4, CDK5R1, CHMP4A, COA7, CYP4X1, DECR1, DOLK, H2BC9, KATNBL1, KCNIP1, KLF5, MAP2, MKRN1, NFIL3, NTAQ1, NTNG2, P2RX7, PBRM1, PPM1M, RPS4X, SEMA3D, SLC10A5, SPARCL1, STOML1, TARBP1, TOX2, TTC8, TTF2, ZNG1B

Column: 12957_2026_4546_MOESM3_ESM.csv--Unnamed_184
Genes (36): BTK, CD58, CHRNA5, CKMT1B, CPT1B, CTSK, DHRS1, ENPP4, EPM2AIP1, FCRL3, HAUS6, KSR1, LHFPL2, LYSET, MAGEF1, MESP1, MFSD2A, NBPF19, NCBP3, NDUFS7, NXPH4, PAPLN, PGM2L1, PIGQ, PTGFRN, RHCG, RIPK2, RPS6KA5, SBSPON, SLAMF1, SLC25A23, SMYD2, TMPRSS13, TPT1, VWA8, ZNF541

Column: 12957_2026_4546_MOESM3_ESM.csv--Unnamed_185
Genes (44): ACTR1B, APP, ASGR1, ATP2A3, BCL10, C1orf162, CCDC97, CCL4L2, CDC42BPG, CUX1, CXCL10, DCT, DPCD, EFCAB10, EIF2S2, FAM107A, FAM151B, GCNA, GRINA, H1-3, HOXC8, INPP1, ITGAM, LDLRAD4, MAGEE1, MNS1, NBEAL2, NBPF14, NIPAL2, OSTF1, OTUD3, PIP5K1B, RDH11, SACS, SCRG1, SUN3, TLE3, TMEM31, TRIM7, TRMT10B, TSNARE1, WDR20, XPR1, ZMAT3

Column: 12957_2026_4546_MOESM3_ESM.csv--Unnamed_186
Genes (38): ALDH18A1, ARL4A, ASB3, ASB9, C2orf42, DPYSL2, FAM24B, FAT2, FBXO15, FHIP1A, FOXN3, FOXP1, HCST, IFT20, IL23A, MAN2A1, MEIG1, MRPL28, NLRC4, NUP210, NUP88, PNMA1, PNPLA4, POLR2I, PSMD6, PTPN3, RARG, SAP18, SLC10A7, SLC9A3, SRMS, SUFU, THBD, TMX2, TOR1AIP2, UGGT2, VCPKMT, ZNF516

Column: 12957_2026_4546_MOESM3_ESM.csv--Unnamed_187
Genes (36): BDKRB1, DENND5A, FAM229A, FRK, GABPB2, GAL3ST4, GCHFR, GLTP, GPR65, GSTM2, IL7R, KLHL13, KMO, LAPTM5, LIMS1, MAK, MIX23, MOSPD1, MRPL21, NOP2, PDE4D, PGM2L1, PRKAR2B, PRR29, PSD4, RASSF10, RBM6, RIMS3, SH2D1B, SNCG, SPRYD3, TDP1, TTLL3, VPS39, WDFY3, ZNF207

Column: 12957_2026_4546_MOESM3_ESM.csv--Unnamed_188
Genes (33): ADCK5, ANKRD7, ARHGAP42, EBNA1BP2, FAM20A, GAS1, GDAP1, GSDME, HSD17B4, KLK14, LONP2, LSM7, MARS1, MMP10, NUDT6, PCDHGA1, PIGC, PRR11, RFXAP, RORC, RPH3AL, RPL3L, RRN3, SGK1, SLC25A14, SLC4A7, SLFN5, SNAPC5, SNX10, SOX6, SUSD3, TEP1, TMEM86B

Column: 12957_2026_4546_MOESM3_ESM.csv--Unnamed_189
Genes (34): ACAT2, ARMCX2, ATAT1, ATP6V0B, BCHE, CALML4, CCDC30, DCAF4, DMGDH, FCRL2, HRNR, IL32, LARP4B, LMBR1L, LRRC37A3, LZTFL1, MEN1, MRPL53, NDRG1, PFDN4, PGM5, PLCD1, PTGR2, RMDN3, RND1, SECTM1, SELENOS, STIL, SUFU, SUSD6, TAS2R31, TNFRSF21, TNFSF10, UAP1

Column: 12957_2026_4546_MOESM3_ESM.csv--Unnamed_190
Genes (33): C12orf76, C2orf15, CIMAP1C, CYREN, DHCR24, GPR137C, ICA1, LY96, LYPD5, MEF2A, MKRN2, MS4A4A, MYG1, NDUFS4, NLRC3, PLXND1, PTMA, RAB7B, RBM47, RPGRIP1, RUVBL2, SAFB2, SH3KBP1, SMIM10, STK32A, TOX, TP73, TRAF3, TRDMT1, TYW2, UHRF1, VPS18, ZNF670

Column: 12957_2026_4546_MOESM3_ESM.csv--Unnamed_191
Genes (40): A2M, ALS2, AP4B1, C15orf62, CAV2, CIRBP, CPPED1, DYNC1I1, ECSIT, EGFR, FCGR1A, GIT2, H1-4, HCN2, ITM2C, LGALS1, LYN, MPI, NUAK2, OTULIN, PALB2, PET100, PLXNB3, RDH10, RFFL, SERPINA5, SETD1A, SMOX, SMS, SPAST, SPG21, SPTBN2, STXBP2, SYNE2, TBX21, TMTC4, TRIP4, VPS45, ZBTB37, ZNF7

Column: 12957_2026_4546_MOESM3_ESM.csv--Unnamed_192
Genes (32): ADGRG3, ADTRP, AKR1B1, ANAPC1, AQP5, ARSB, BZW2, CAMK2N2, CHI3L1, CLDND2, DNAAF8, DPM2, EIF2B2, FAM184A, GPHRB, GPR183, KCNK17, LIF, MACC1, MARS1, NBEA, NPHP3, PSTPIP1, PUF60, RACGAP1, RHPN1, SAA1, SMARCC2, TRAPPC2, TTC13, ZFAT, ZGLP1

Column: 12957_2026_4546_MOESM3_ESM.csv--Unnamed_193
Genes (38): ABHD17A, BAG2, CASZ1, CCR7, CD200R1, CMTM2, CYTL1, DRAM2, ERCC3, ERI2, FREY1, FSTL4, GJA1, GLI3, GLI4, HDAC7, HMGXB3, IRF2BPL, MBOAT4, NAGLU, NBEAL1, NFKB1, NOA1, OLR1, PLCH1, PLD6, QTRT1, RTL8B, SNURF, STAP2, STEAP1B, TAC4, TLCD4-RWDD3, TPM2, TTK, UBAC2, WBP2NL, ZSCAN21

Column: 12957_2026_4546_MOESM3_ESM.csv--Unnamed_194
Genes (33): ARFGEF2, ARHGAP45, BDNF, C20orf96, CCDC125, CCDC71L, CCNI2, CD177, CRHBP, CSF2RA, CXCL16, DCTD, KCNJ15, MMP15, MRPL54, MRPS26, NANP, PAQR6, POMZP3, PSIP1, RFX5, SH3BGRL2, SLC46A3, SPC25, SRGAP1, TASL, THSD1, TIGIT, TMEM50B, TMEM62, TYR, XKR9, ZHX2

Column: 12957_2026_4546_MOESM3_ESM.csv--Unnamed_195
Genes (31): ACSL3, ALDH8A1, ATP1A3, BTN2A1, CA2, DBI, DGKA, EMD, EML6, FAM131B, FBP1, LACTB2, LAMP5, MARK2, MDP1, MLEC, MROH6, MTMR11, NEDD9, NELFB, NXN, OAS1, PCBP2, PDIA6, SLC2A6, SPMIP3, SUCLG2, SYNJ2BP-COX16, UBE2C, UVSSA, ZFYVE19

Column: 12957_2026_4546_MOESM3_ESM.csv--Unnamed_196
Genes (34): ACVR1C, ATXN7L1, CADM3, CHCHD2, DLEU7, EPB41L4B, EVL, GSK3B, IFNGR2, IRS1, KLHDC7B, L3HYPDH, LGALS8, LILRA5, LPL, LY6E, MCRS1, NIF3L1, NPIPB11, NRARP, RPLP2, SEC31A, SKA1, SMARCC2, SMIM20, SMPDL3A, SOS1, TUBE1, TXNIP, YBEY, ZC3H13, ZNF133, ZNF609, ZNF839

Column: 12957_2026_4546_MOESM3_ESM.csv--Unnamed_197
Genes (29): ABHD12B, ARHGAP27, BTBD3, C5orf46, DDO, DYNC1H1, GGA2, HMGN5, IGFLR1, LAMTOR5, MRPL12, MZB1, NAGLU, NECAB1, NOP10, NPC2, PGBD2, PNMA8B, PPM1N, PRDM5, PTGIS, RNF170, SCML1, TCHH, TET3, TMEM176B, TRAIP, ZNF562, ZNF628

Column: 12957_2026_4546_MOESM3_ESM.csv--Unnamed_198
Genes (29): BCL2L11, BRSK2, BTBD19, C8G, DDX24, DPY19L3, GATA3, GZMK, HADHA, KLHL32, MFNG, MPZL1, NTHL1, NTMT1, PGK1, PTCRA, PTDSS1, QARS1, RASGRP3, SHCBP1, SLC39A4, SPATA1, TMEM255B, TPSB2, TTC7B, TYROBP, WDFY2, ZFX, ZNF563

Column: 12957_2026_4546_MOESM3_ESM.csv--Unnamed_199
Genes (34): ALOX12, CACNA1H, CD163, CHCHD6, DHX35, DRAP1, FAM171B, GDE1, HBQ1, IFI30, KCNH4, KLRC1, MATK, MED10, MRS2, NDRG2, NDRG4, NEIL3, NOL3, PLA2G5, PTGER4, PYM1, RABL2A, RPL3, SDK1, SFT2D2, SLAMF8, SLC19A1, TELO2, THOC7, VASP, WASHC4, ZFP69, ZNF66

Column: 12957_2026_4546_MOESM3_ESM.csv--Unnamed_200
Genes (30): ABI2, ADPRS, C9orf72, CASQ1, CHST3, COX6C, EBPL, GMIP, HSD17B13, IL18RAP, IRS1, LAMA3, LY86, MICU3, NUCLEOLIN, PAQR3, PLCB3, PPARG, PTPN21, RABGGTB, RCC1, ROR1, SARM1, SCN9A, STX7, SUSD2, TLR8, TRAF5, WDR17, ZBTB33

Column: 12957_2026_4546_MOESM3_ESM.csv--Unnamed_201
Genes (29): ATP8B3, CLECL1, CMSS1, DUSP28, FRMD3, HLA-DMA, LCLAT1, LMNB1, LRRFIP1, LST1, MAP3K12, NBPF3, PDXDC1, PLAAT2, PLAC1, POU3F2, PRRG2, PSMB10, RPS25, SGTA, SIM2, SS18L1, STK17B, TEX30, UNC80, VMA21, XAB2, ZNF287, ZNF296

Column: 12957_2026_4546_MOESM3_ESM.csv--Unnamed_202
Genes (35): ARHGDIB, BEST1, C12orf57, CD40, COA5, CPSF7, CROT, CTSW, CTU1, DIP2A, DPEP1, DTX1, FBXO9, FGFR3, GRK3, LBHD1, MANEAL, MPP3, MYO1G, PCDH7, PIAS1, PITPNM3, PROCA1, RASD2, RPL39L, SGMS1, SLC44A3, TACC3, TMEM74B, TNS3, TPK1, VSIG4, WFS1, YEATS4, ZCWPW1

Column: 12957_2026_4546_MOESM3_ESM.csv--Unnamed_203
Genes (32): ADGRE5, ASMTL, BHMT2, CASTOR2, CHMP4C, CHMP6, F3, GPR141, H1-5, LSS, NOL10, NPAS2, NR4A2, NRXN2, NTSR1, OSTC, PARD6B, PARP15, PAX9, PLEKHG1, RHOF, RNF38, SIGLEC1, SLC7A1, SOCS1, SOD1, TAPT1, THAP3, TIMELESS, TMEM263, VWA5A, YIPF6

Column: 12957_2026_4546_MOESM3_ESM.csv--Unnamed_204
Genes (33): ADGRG1, ARMC6, BMI1, CFL1, CHST3, CLCN5, CRABP2, FAABTP, GGT1, GNRH2, HEATR5B, KLRC4, MAN1C1, MICU1, MTARC2, MYL5, NAV1, NKIRAS1, NOCT, NT5C3A, P2RY6, POLA2, PPP2R3B, PREP, RAPGEFL1, S100A13, SAMD3, SEMA4D, SMIM17, TMEM97, TYRO3, USP9Y, ZNF681

Column: 12957_2026_4546_MOESM3_ESM.csv--Unnamed_205
Genes (35): AEBP1, AMOTL1, ANXA6, B3GNT3, CHMP2A, CLCF1, CNPY2, CORT, DNMT3B, FANCL, FCHO1, GNA12, GRK3, HSPA12A, ICAM2, KLF13, KLK6, MMP12, MOK, NCAM1, NEK5, ODAD1, PIEZO2, RIBC1, RTL8A, SPICE1, SYTL3, TMEM150B, VMA22, WBP1, WDR62, ZGRF1, ZNF333, ZNF81, ZNF862

Column: 12957_2026_4546_MOESM3_ESM.csv--Unnamed_206
Genes (30): ABCD1, ANKRD36C, C19orf25, CD72, CSF1R, DDX56, E2F3, ELOVL4, FAM221A, FLT3LG, JAK2, KAT6A, LNX1, OAT, OPN3, PRCD, PRH2, RPS27L, SCAF4, SCN1B, SERPINI1, SGCA, SGMS1, SLC38A2, SLCO2B1, SMPDL3B, TNFRSF1B, TRIP13, UBE2T, UCHL3

Column: 12957_2026_4546_MOESM3_ESM.csv--Unnamed_207
Genes (30): AK3, ARIH2, C1QC, CIDEB, CRACR2B, EIF1AD, FAT1, GIGYF2, GIMAP2, GNS, GRAP2, GZMB, HOXC13, KIFC3, LONP1, LRRN3, MS4A4E, NQO1, NR0B1, OPN1SW, SEMA3E, SFT2D1, SLC29A3, SLC34A3, TMEM258, TMPO, TRIM16, TRMU, WDR97, ZXDB

Column: 12957_2026_4546_MOESM3_ESM.csv--Unnamed_208
Genes (27): C9orf43, CCR1, CLEC7A, DGAT2, DIRAS1, DNAJC19, EPHX4, HLA-B, KLC2, KLLN, MED16, MICU1, MRPL52, NSD3, PADI2, PDK1, PDPR, RBL1, SETD6, SIPA1L1, SLC27A1, TMC6, TUBG1, VAPB, WDR76, ZMYND15, ZNF280C

Column: 12957_2026_4546_MOESM3_ESM.csv--Unnamed_209
Genes (30): ALDOC, AMY2B, ARSL, ASB4, CACTIN, CBFB, COX19, CRYZ, DAPP1, DGKD, GIMAP5, HES6, HSBP1, IQANK1, LCN2, NDUFB10, PDE8B, RAB27B, RAD51, RSPH1, SBF1, SEC31B, SLC25A16, SLC25A28, SPAG16, TRAPPC6B, TRIM66, VMA22, VSIR, ZNF117

Column: 12957_2026_4546_MOESM3_ESM.csv--Unnamed_210
Genes (31): ANKRD42, CFAP410, F2RL1, GFI1, H4C16, KCNH8, KCNIP2, KCTD15, KDM4C, LGALS9, LMAN2, MCTP1, MRPL48, MS4A7, MT3, NAA20, NCALD, NCF4, NINJ2, NPIPB5, OAT, PCDH1, SAC3D1, SETD7, THUMPD1, TMX1, TRIM4, TSPOAP1, TYW1B, USP9X, ZNF189

Column: 12957_2026_4546_MOESM3_ESM.csv--Unnamed_211
Genes (32): APOBEC3H, C1R, CCDC183, CHORDC1, CHST1, COL4A5, DENND2C, DRC4, E2F7, FCRL3, GARS1, GJC3, GRIN3A, KIAA0753, LINGO2, LRRC14, MAZ, PPME1, RBBP9, RELL1, SCARF2, SIRPB1, SLC28A3, SUOX, TAOK3, TAS1R3, TDRD3, TRERF1, ZC3H14, ZNF497, ZNF789, ZWILCH

Column: 12957_2026_4546_MOESM3_ESM.csv--Unnamed_212
Genes (29): ATP2A3, BCL2L1, C1orf162, COPZ1, CPNE9, CUBN, FAM32A, GLUD2, HOXC10, ITPR3, KCNRG, KLLN, MED20, MS4A6A, MYL10, NFAM1, NFKBIA, NVL, PHACTR1, PPM1G, PRKG1, PTK6, RNASEH2C, ROMO1, SBF1, SBF2, SMARCA4, TMED10, USP4

Column: 12957_2026_4546_MOESM3_ESM.csv--Unnamed_213
Genes (33): CEMIP, CKB, CRYBG3, CTXND1, DLG3, DSN1, EPS8L1, GAMT, HCST, IL18, KDM5D, LCA5L, MAN2C1, MORC2, MRPL49, MYL6B, NAV3, OCIAD2, PEX14, RABL6, REP15, SKA3, SLC25A16, SLC9A6, SRP54, STARD3, SUMF2, THAP2, TMEM272, TNFAIP2, TSC22D1, UCP2, ZNF559

Column: 12957_2026_4546_MOESM3_ESM.csv--Unnamed_214
Genes (29): ABCC3, ART5, ASPDH, CD244, COL7A1, EIF1B, EMG1, ENDOD1, EVA1C, EXOC2, FAM114A1, FARS2, FEZ2, FKBP7, H2AC16, IRF2BP1, KANTR, KRT36, LAPTM5, MAPK15, MRAP2, MYO10, PCK2, PPP1R7, QTGAL, SACK1G, TWF1, WDHD1, ZBTB25

Column: 12957_2026_4546_MOESM3_ESM.csv--Unnamed_215
Genes (30): A1BG, CMKLR2, COLGALT2, DNAJB6, DRC4, ENTPD3, FASTKD1, FYB1, GNPDA1, HAPSTR1, LITAF, LSP1, MID1, MID1IP1, NDUFA12, NFKBIZ, PIGG, POLR2G, RMI2, ROBO1, SH2D2A, SLC16A10, SUOX, TMED8, UNC50, VAV1, ZNF449, ZNF557, ZNF559-ZNF177, ZRANB3

Column: 12957_2026_4546_MOESM3_ESM.csv--Unnamed_216
Genes (25): ACTR3B, CCDC40, CD1A, CHRNA6, DENND2D, GNG12, IKBIP, IL32, KCNIP4, LARP1, LILRB4, LRP11, LRRC66, MAFB, NRF1, OSCAR, PRKG1, PSD4, RBM42, SEMA6A, TCEAL9, UACA, WAS, ZNF358, ZNF782

Column: 12957_2026_4546_MOESM3_ESM.csv--Unnamed_217
Genes (31): ADAMTS3, C14orf119, C17orf113, CAMK1D, COPG2, DUSP3, FAM131A, FAM180B, FNTA, GZMM, INAVA, JRK, LRRC69, MS4A4A, NAV3, NMRK2, OXSR1, RAB37, RPL22, SGK3, SLA, SMIM5, SNAI3, SNTB1, TEPSIN, TICRR, TONSL, TPRKB, UPRT, ZNF410, ZNF579

Column: 12957_2026_4546_MOESM3_ESM.csv--Unnamed_218
Genes (29): ARHGEF3, BRD4, C8orf82, CREB3L2, DHRSX, FCGR1A, GET1, LYZ, MMP28, MRPL35, PIK3R5, RASSF3, SCARB2, SCFD2, SLC2A5, SLC44A5, SLC5A3, SNRNP70, SPDL1, TM4SF19, TTC5, TUBB6, ZBED11, ZNF12, ZNF292, ZNF433, ZNF696, ZNF783, ZSCAN32

Column: 12957_2026_4546_MOESM3_ESM.csv--Unnamed_219
Genes (27): A1BG, AKIRIN1, COL6A1, DDIT3, DDX54, DUSP2, ECE2, EXPH5, GMDS, GPR143, KRCC1, LLGL2, OSGEPL1, PGAM1, PIK3CG, PLAT, PSTPIP1, RPL23A, SELL, SPIN3, SYT11, VPS13A, YLPM1, ZNF589, ZNF736, ZNF740, ZUP1

Column: 12957_2026_4546_MOESM3_ESM.csv--Unnamed_220
Genes (32): AMACR, CCDC146, CCDC40, CDHR1, CGREF1, EXO5, FKBP9, HLA-DRB5, HOXC12, HVCN1, IL11, NDUFV1, NOSIP, NPIPB15, PDE7A, PKNOX1, SCLY, SEC22C, SETSIP, SH3BGRL, SIX4, SMC6, SYNCRIP, TAF5, TMEM25, TMIGD3, TOMM40, TOX, TP53I3, WASHC2C, YAE1, ZNF143

Column: 12957_2026_4546_MOESM3_ESM.csv--Unnamed_221
Genes (31): ACVR2B, ARF1, CD69, CD99, CIMAP1B, CNEP1R1, CSRP2, CTBS, DEXI, DIO2, DYNC2H1, GUCA1B, HNRNPUL2, MEFV, NAP1L5, NUAK2, OTX1, PIM1, PXMP2, RASL10A, RTKN2, SIRPB2, TIGIT, TRMT11, TTC21B, TXNRD3, VIPAS39, ZBTB32, ZDHHC6, ZNF641, ZNF92

Column: 12957_2026_4546_MOESM3_ESM.csv--Unnamed_222
Genes (27): AGPAT2, AREG, CHST11, CNP, DEF6, DHX57, GJB3, GPHRB, HES1, HUS1, IMPA2, KRT8, MED22, NCF2, OSM, RHNO1, RRM1, RTRAF, STEAP3, TMEM178A, TRPT1, USP45, VOPP1, WDR11, ZC3H12C, ZNF596, ZNF800

Column: 12957_2026_4546_MOESM3_ESM.csv--Unnamed_224
Genes (26): BLVRB, CARM1, CCDC146, CCNI2, CCT6B, CD34, CEP15, CRYZL1, DENND1B, FOXC1, HIP1, KCTD1, KIAA2013, MASTL, MCM9, NAALADL2, PLCXD2, PRKG2, RABEP1, STK32B, SUGP2, TCF12, USP25, WASHC2C, ZDHHC18, ZNF33B

Column: 12957_2026_4546_MOESM3_ESM.csv--Unnamed_225
Genes (29): ACVR2A, ADIPOR2, CATSPERH, CTSV, DCLRE1C, DGKA, EDN1, GARIN5A, IL4R, MYO7A, PHLDA1, POLG2, PTAFR, PTBP1, RNF103, RPS6KA4, SERP1, SRGN, STK11IP, TBC1D12, TMEM38B, USP38, VTI1B, WDR93, WTAP, YWHAG, ZDHHC6, ZNF23, ZNF678

Column: 12957_2026_4546_MOESM3_ESM.csv--Unnamed_226
Genes (27): CDC50A, CDH26, CNP, CXCR4, DHCR7, EVL, GAPDH, GPM6B, KLRG1, KRT7, METTL5, MFNG, NDUFAF8, RNASE3, SCO1, SLX4, THAP6, TMEM52B, TRMO, TTC8, TUBGCP6, UBE2V2, UGGT1, URB1, WDR11, ZNF277, ZNF485

Column: 12957_2026_4546_MOESM3_ESM.csv--Unnamed_227
Genes (30): ABTB3, APOL3, CD163, CLDND2, DKKL1, DPH3, FOLR2, GZF1, IGFLR1, ITGAD, KRTCAP2, ME2, MTFR1, NAA40, NR1H2, RAB10, RASSF4, RBPMS, RNF180, SDS, SLC25A40, TEX9, TMEM45B, TWNK, USO1, WDR33, XPO6, ZFYVE26, ZNF367, ZRANB1

Column: 12957_2026_4546_MOESM3_ESM.csv--Unnamed_228
Genes (28): AKR1C2, AMDHD2, ATL3, BCL2L13, EIF1, ELOVL3, FAM120AOS, GATA3, GLIPR1L1, HSPB8, MAIP1, MFSD8, MINAR1, RAD52, RPS6KA5, RPS9, RWDD2A, SFR1, TAF10, TGM2, TMBIM6, TMEM37, TNFRSF18, VPS26C, XPNPEP3, YTHDF3, ZNF33B, ZNF774

Column: 12957_2026_4546_MOESM3_ESM.csv--Unnamed_229
Genes (29): ALG12, APBA3, ARMCX6, CD4, CLECL1, E2F6, HSD17B1, IFT57, KLRC1, LCE2A, LPCAT2, MMP25, MRC1, MSH6, PFKFB1, PLK2, PSMG1, RDH11, RPF2, RPP30, SYPL1, TBC1D12, TM6SF1, TPST1, UBA52, UBE2W, USP7, VENTX, YTHDC1

Column: 12957_2026_4546_MOESM3_ESM.csv--Unnamed_230
Genes (26): AMOTL2, ANKDD1A, CFAP210, CIC, CNOT10, CTSW, CYC1, FAM117B, FGD3, ITM2A, METTL15, NGEF, NPEPL1, PLEKHA8, PNMA1, PRDX4, RPF1, STAMBPL1, TERF1, TIMM23B, TMEM220, TREM2, UBE2K, UGP2, ZBTB2, ZNF485

Column: 12957_2026_4546_MOESM3_ESM.csv--Unnamed_231
Genes (30): ARHGAP39, ASAP2, ASB14, BHMT2, CLEC4E, DNASE1, DOCK7, EPHA5, ETFA, GMIP, GRK2, GSK3A, JAZF1, PLEKHA1, RNFT2, SERPINB8, SIGLEC10, SMIM30, SOWAHC, STMN1, TACSTD2, TBXAS1, TDP1, TLR4, TWNK, UBA6, UBE2J1, VEGFD, VPS13B, ZC3H3

Column: 12957_2026_4546_MOESM3_ESM.csv--Unnamed_232
Genes (28): AGTRAP, AOC2, C19orf38, CRIPT, DUSP18, EPCAM, FSCN2, GNL3, HNMT, LMO2, PSMB10, RETSAT, SCOC, SFR1, SLC25A26, SMAP1, SMU1, SUPV3L1, TAF1C, TEP1, TMEM168, TMEM17, USP9Y, UTY, VMO1, VSNL1, ZHX1, ZNF217

Column: 12957_2026_4546_MOESM3_ESM.csv--Unnamed_233
Genes (28): ALDH3B2, ALG12, CD40, CRPPA, CXorf65, DAD1, DNAJC5B, EEF1A1, ERGIC1, EVI2B, GRK4, H3C7, HEXIM2, MMP9, NCOR1, NEBL, NLRP3, PRIMPOL, PTGR2, RND3, RNF126, RPP30, TASP1, VDAC2, WASHC5, ZBTB24, ZCRB1, ZNRF2

Column: 12957_2026_4546_MOESM3_ESM.csv--Unnamed_234
Genes (33): AADAT, ACP3, ACY1, CD33, CD72, CDC37, CEP70, DAP, FAM89A, FRMD4A, KIF5C, MAMDC4, MTSS2, OXCT2, PHF20, PTS, R3HDM1, RHOF, RMDN1, SCRG1, SLC38A5, SNTB2, SPCS3, TAS2R20, TIMM23B, TLDC2, TMEM86A, TRAF3, TXNDC11, WASF1, ZNF300, ZNF581, ZNF630

Column: 12957_2026_4546_MOESM3_ESM.csv--Unnamed_235
Genes (28): BSCL2, CYRIA, DBNDD1, EIF4A2, GPR18, GXYLT1, GZMB, HES2, ICAM1, KLF5, NEDD4, NOD2, NPLOC4, PGAM4, PLEKHA1, PLEKHG3, PLSCR3, PPID, SMN2, SPACA6, SPAG4, STIM2, STN1, SYNE2, TBC1D32, TSPAN6, USP53, ZKSCAN1

Column: 12957_2026_4546_MOESM3_ESM.csv--Unnamed_236
Genes (26): ARHGAP4, BDKRB2, CCDC57, CDKL3, CKAP5, CKMT1B, CLEC7A, CNTLN, CPTP, CSF1, CTNND1, GPR135, INO80E, PCDHGA2, SHISA2, SLC26A2, SLC52A2, SUPV3L1, TCF7L2, TCP11L2, TGFB1, TGFBR2, THTPA, WWC2, ZFAND1, ZNF462

Column: 12957_2026_4546_MOESM3_ESM.csv--Unnamed_237
Genes (24): AFAP1L1, CDC42BPG, CDC7, CHERP, CXCL12, GRHL3, IFFO2, KLRC2, KPNA1, NR2F6, PAAF1, PSTK, RNF144A, SDHAF3, SKIL, SPRYD3, TEX22, TLR6, UBE3D, USP51, UXS1, VDAC2, WWP1, ZNF618

Column: 12957_2026_4546_MOESM3_ESM.csv--Unnamed_238
Genes (26): AFG2A, C11orf68, CD160, DAPP1, DKC1, DNAI3, FCHO1, H2AC21, ITPA, MTSS2, NCOA3, PCDHGA5, PRDM1, PRKCA, PSORS1C2, SAMSN1, SMIM14, SMURF1, SNX3, STK38L, TLR2, TMEM151A, UBE2E1, UQCRB, ZNF487, ZSCAN25

Column: 12957_2026_4546_MOESM3_ESM.csv--Unnamed_239
Genes (27): ARRB2, CALML4, CPOX, CSNK1G2, CUX1, DBNDD1, H2BC14, LDLR, LGI3, LSM1, NBPF26, NCF4, NDUFB9, PKP4, PMEPA1, RABL2B, RBMS1, RNF40, STK36, TLR5, TMA16, TSPAN3, TSPAN33, WBP1L, ZBED3, ZHX2, ZNF707

Column: 12957_2026_4546_MOESM3_ESM.csv--Unnamed_240
Genes (29): ADRB2, ARL4A, C1R, CC2D2A, CD52, EMB, FAT2, FKBP1A, FUT1, HOMER1, IFFO1, ITGB7, KCMF1, LIMD2, MAP2K2, MAU2, MMP14, PPIL1, RPLP0, SGCE, SH3KBP1, SHTN1, SLC19A2, SLX9, TCF25, TMEM165, UBAP1L, UNC119B, ZEB2

Column: 12957_2026_4546_MOESM3_ESM.csv--Unnamed_241
Genes (28): C5AR1, CDK2AP2, CMAS, CSF2, DZANK1, FARP2, FICD, GPR174, INPPL1, LRRCC1, MILR1, NFAM1, PAOX, PI4K2B, PLEKHN1, RASSF10, SEPTIN8, SRGAP2B, STK11, STN1, SYNJ2BP-COX16, TCTN3, TFCP2, TMEM70, TSPYL4, TXNDC5, VGLL4, VWA7

Column: 12957_2026_4546_MOESM3_ESM.csv--Unnamed_242
Genes (24): BBLN, CCDC17, CYP27A1, DUS1L, HSF2BP, KDM5D, MMP10, NPIPB2, PERM1, PIM2, POMT2, QRICH2, RBPJ, RIDA, SORBS2, SRI, TCF7L2, TCN2, TMEM178B, TRAF4, TRMT10A, TSGA10, WDR36, ZSWIM8

Column: 12957_2026_4546_MOESM3_ESM.csv--Unnamed_243
Genes (28): CD300LF, CPNE8, CTSG, CX3CL1, DAPK2, EOGT, FAM110A, GFUS, GRAP2, H4C2, NFATC1, PIAS4, PLEKHG5, PPHLN1, PSTK, PTGER2, RABL2B, REXO1, RICTOR, RNF207, SLC31A2, STEAP1B, STMP1, TNFSF13, TSSK6, USP40, ZC2HC1A, ZNF839

Column: 12957_2026_4546_MOESM3_ESM.csv--Unnamed_244
Genes (26): ANKRD7, GPD2, HIF1AN, HRNR, JCHAIN, LPAR6, LRRC47, LSP1, MAP3K11, NPC2, PHACTR2, PSPH, PTPRC, RIC1, SIRPA, SPATA9, ST20-MTHFS, TBC1D13, TDRD6, TIGD5, TMC6, TMEM65, TNFRSF8, TNFSF4, TNIK, ZNF487

Column: 12957_2026_4546_MOESM3_ESM.csv--Unnamed_245
Genes (30): ADISSP, ALDH2, BANF1, CERS1, DDTL, EML6, FCER1G, GCLC, HEMK2, HMCN1, LILRB4, LYPD5, NEK9, OGDHL, PLD1, RAB22A, RAB35, SASH1, SERHL2, SLC1A3, SOX7, SPATS2, SPDYE6, TMED4, TNFRSF11A, TOP1MT, USF3, UTP3, WBP1L, ZBTB35

Column: 12957_2026_4546_MOESM3_ESM.csv--Unnamed_246
Genes (25): CCND2, CDC42SE2, DNAH17, EGFR, GK5, HAPLN3, LARP6, MNDA, NPHP1, PLEKHH1, RAB37, RBMXL1, RHOBTB1, RPA1, RPS3, SHTN1, SSH3, TRIM56, TRIQK, TTC7B, TUBB4B, UFSP2, VNN1, YBEY, YTHDC2

Column: 12957_2026_4546_MOESM3_ESM.csv--Unnamed_247
Genes (25): CARD16, CCDC120, CORO2B, EN2, FAM174C, GFI1, GPRC5B, JAKMIP1, MAST4, MTMR7, NCAPG2, RPL38, SLC66A3, STOM, TCTN3, TET2, TM4SF19, TMEM236, VAMP8, VIM, XRCC4, ZMYND8, ZNF257, ZNF704, ZNF791

Column: 12957_2026_4546_MOESM3_ESM.csv--Unnamed_248
Genes (24): AP1M1, AQP5, CALB2, COL6A1, EFHC1, EFHD2, FFAR2, GNE, GTPBP6, OSGIN1, PPM1N, PRRC1, PSMD8, RPGRIP1L, RTN4IP1, SEMA3C, TBCK, TFEB, TMEM80, VTN, WBP2NL, ZC3H10, ZFAND4, ZSWIM8

Column: 12957_2026_4546_MOESM3_ESM.csv--Unnamed_250
Genes (30): ALDH1B1, BIRC3, CNIH3, COX10, DEFB131B, FBRS, FEZ1, GABRE, HBQ1, HDLBP, HIF1AN, ICOS, IGBP1, L3MBTL3, LMTK3, MORN4, NDUFS4, NECTIN4, NFKBIA, NOD1, NUDT5, PKD2L1, RUFY3, SFXN5, SLC38A6, TMEM64, TSNAXIP1, TSPYL2, ZCCHC10, ZNF429

Column: 12957_2026_4546_MOESM3_ESM.csv--Unnamed_251
Genes (27): ANKDD1B, ARL11, CABLES1, CASP5, CASZ1, CD69, CHD2, CPEB2, ESYT1, FAM3A, HDAC4, HOXB7, MMAA, NHSL3, PCED1A, PCNX3, PFN4, PIK3CB, POPDC3, PRRG4, RBM17, SARM1, TFB1M, THEM6, TNIP1, ZMIZ1, ZNF502

Column: 12957_2026_4546_MOESM3_ESM.csv--Unnamed_252
Genes (25): ABCB5, ABCC3, ACTR1B, CAPNS1, CLK3, CXCL2, GALM, GLI3, INTU, IQGAP2, KRT86, LACC1, MEMO1, NCF2, PATJ, PHOSPHO1, RHOBTB1, RNF4, SH3RF3, SLC35E3, ST14, TRIM63, TULP4, UCP3, WDR41

Column: 12957_2026_4546_MOESM3_ESM.csv--Unnamed_253
Genes (28): ATP8B3, BRPF3, CAPN1, CIMAP3, CORO6, EWSR1, FGF22, GPR35, HHEX, IGF2BP3, IGLL5, KCNJ15, KDELR3, MCRIP2, MFSD1, NDUFV3, NOAZFP, NRBP2, PAX9, PYGO1, RNF217, RPGR, SH2D2A, SLC15A3, SLC66A3, SLC6A8, SPATA20, ZHX1-C8orf76

Column: 12957_2026_4546_MOESM3_ESM.csv--Unnamed_254
Genes (22): ABHD10, ARID5A, BORCS8-MEF2B, CD34, DENND2D, DOK3, EIF5B, GREB1, MARVELD2, METTL22, MRPS27, MYBL1, NDUFA10, PRPF31, PSAP, SPMIP3, TAF9, TP53TG3D, TRA2A, TRPM6, YPEL2, ZC3H10

Column: 12957_2026_4546_MOESM3_ESM.csv--Unnamed_255
Genes (28): ARL4D, CD47, COPS3, DBH, EXOSC5, GZMM, HLA-DQB2, LAMA5, LGALS3, LRRC49, NEDD9, NISCH, NRARP, PHOSPHO2, PLAG1, RPL37A, RPL39L, RPS28, SLC25A6, SLC8B1, SNX9, SORBS1, TIGD4, TRIO, WDR70, XPNPEP1, ZDHHC23, ZFP36L1

Column: 12957_2026_4546_MOESM3_ESM.csv--Unnamed_256
Genes (24): AAAS, ALOX5AP, ARHGEF3, CDHR3, CELF1, GPAA1, HHAT, MORN4, NEDD8, NME8, NSA2, PERP, SMARCE1, SPDYA, SYNJ2, TARBP2, TCHH, TNFRSF10A, TP53INP1, TXNDC15, VCPKMT, ZHX3, ZNF440, ZNF706

Column: 12957_2026_4546_MOESM3_ESM.csv--Unnamed_257
Genes (25): ADGRA3, ANAPC15, ANKRD13D, APIP, APOL3, ATRN, BCKDK, CEP131, FBXL13, GPBAR1, JAML, KLF4, NPTN, NTAQ1, PLCB2, RBM6, SAR1B, SEMA3B, SF3B5, SLC49A3, TMEM254, TPBGL, TPSB2, TRIM2, ZMIZ1

Column: 12957_2026_4546_MOESM3_ESM.csv--Unnamed_258
Genes (23): ARR3, BFAR, CCR2, CILK1, DNAJC27, FYCO1, INTS11, MRPS18C, NDRG4, PARD3B, RBSN, RIPK2, RPSA, SH3PXD2A, SLC17A5, ST7L, TBC1D3L, TCIRG1, TLR7, TOR4A, TRAPPC4, ZCCHC9, ZNF354B

Column: 12957_2026_4546_MOESM3_ESM.csv--Unnamed_259
Genes (26): ALDOA, ARSD, C6orf89, CASS4, CD4, DUSP2, ENOSF1, ESRP1, HOXB9, KAZALD1, LAMA3, LIPT1, MROH1, MTHFD1L, NIPAL1, PPM1L, PYURF, SCAND1, SPATA20, TARS1, TFF3, TMEM86B, TXLNB, UBC, ZMAT3, ZNF564

Column: 12957_2026_4546_MOESM3_ESM.csv--Unnamed_260
Genes (22): ARRDC1, ARRDC5, ASTE1, CALM2, CHRNA10, CTLA4, FGD3, GTF2IRD1, IL3RA, LRRC45, LYG1, PDE7A, PNPLA7, PTP4A1, RAB38, SIGLEC12, SLC38A9, TIGD2, TIMM10, TJP2, TLN2, TRIP12

Column: 12957_2026_4546_MOESM3_ESM.csv--Unnamed_261
Genes (25): AMPD3, ANKRD24, APH1B, APOD, ARHGAP15, ATP5MG, CD48, DUSP19, HMBS, IDH3G, IRX2, MOSPD1, PIM1, PITPNM3, RBM34, RNF112, RUVBL1, S1PR2, SERTAD2, SIGLEC10, SLC51A, SLC9B2, TET1, TIMP3, TRIO

Column: 12957_2026_4546_MOESM3_ESM.csv--Unnamed_262
Genes (24): B3GAT3, C17orf75, C8orf89, CDK9, CISH, F3, FATE1, FPR1, FRMD3, HOXD3, LRIG3, MIEN1, MRPL47, PALMD, PCNX2, PRKD1, PTX3, RASGEF1B, SEC61A1, SETD4, SYNJ2, TAGAP, TRMT61B, ZBTB37

Column: 12957_2026_4546_MOESM3_ESM.csv--Unnamed_263
Genes (23): AKR7A2, ANAPC2, CBFA2T2, CBLN3, CLCN4, DUSP1, ETS2, GGTA1, KHDC1, KLK13, LSM11, MPP3, NOX1, NPHP3, PIR, PMP2, PTCD3, RAPGEFL1, SPDYE21, STING1, TMEM254, TNS3, YY2

Column: 12957_2026_4546_MOESM3_ESM.csv--Unnamed_264
Genes (23): ANO6, BTG2, DUS3L, DYNLT3, EMP2, JADE2, KLKB1, LETMD1, ME3, MUC1, NAT9, NDUFAF7, OAZ3, PHYHD1, PLBD1, PPIL6, SH3PXD2A, SLC6A1, SRPRB, TLCD4-RWDD3, UGT8, UTY, ZFYVE16

Column: 12957_2026_4546_MOESM3_ESM.csv--Unnamed_265
Genes (21): ATP6V1C2, B3GNT3, BNC2, CRYBB1, DNAJC28, ENPP5, EVI2B, FAM89B, FBXO15, GTF2IRD1, HPS3, KAZALD1, MAD2L2, MITF, PDLIM3, PHLDA3, PRELID3B, SMIM1, SRGAP3, TENT4A, TRMT6

Column: 12957_2026_4546_MOESM3_ESM.csv--Unnamed_267
Genes (26): CCDC117, CCDC188, CD209, FZD10, GSTM3, HOXD3, IL4R, IMMP2L, INPP4A, KCNN4, LIAS, LRFN4, MSMO1, MSX2, PIM3, PNMA2, PTHLH, RABAC1, RNF150, SCRIB, SIGLEC7, SLAIN1, SSR3, STBD1, TUBE1, TYW2

Column: 12957_2026_4546_MOESM3_ESM.csv--Unnamed_268
Genes (23): ABCB1, ADAT3, CCDC43, CXorf38, DAPK1, DHFR2, FGL2, GEMIN8, GPR18, HLA-DOA, KCTD11, KLRG1, LMTK1, MIIP, NR3C2, SGK2, SHROOM2, SPINDOC, SYCE1L, TMCO6, ZNF425, ZNF608, ZSWIM6

Column: 12957_2026_4546_MOESM3_ESM.csv--Unnamed_269
Genes (20): ALOX15B, DCAF4L1, DOHH, GIMAP7, GLT8D1, GNG3, ITGAD, KLF8, NAE1, PATL1, PDP1, PRCD, RAI14, RBP5, RDH10, RRP1, SOBP, UTP6, WDR27, ZBTB17

Column: 12957_2026_4546_MOESM3_ESM.csv--Unnamed_271
Genes (17): AEBP1, ARTN, BLOC1S4, DGAT2, GPSM3, HIGD1A, MMP25, POU6F1, PPM1K, RSPH4A, SAMSN1, SGSM2, TMEM108, TMEM109, TTC27, YJU2B, ZFAT

Column: 12957_2026_4546_MOESM3_ESM.csv--Unnamed_275
Genes (19): ADPRM, CA12, EIF4E3, GGT5, GLI1, GPR174, KAZN, LAMTOR1, LTA4H, MCUR1, MDH1B, MYOT, NOMO1, RECK, RER1, SEC31B, SERF1B, SSNA1, SULT1C2

Column: 12957_2026_4546_MOESM3_ESM.csv--Unnamed_276
Genes (18): ASB4, B4GALT2, DENND2C, EML3, FRAT1, LAMTOR2, LMBR1L, LRRN4CL, MRPS35, NMU, PILRA, PIM2, PLTP, RNASET2, SCGB1D2, SNPH, TEC, ZNF558

Column: 12957_2026_4546_MOESM3_ESM.csv--Unnamed_277
Genes (20): ABCA7, ARHGEF37, BTN3A1, CAPN3, CD300LF, CD55, COQ2, DNAJC7, GSTP1, HOXC10, HPCA, IL1RAP, KIF25, MLKL, NHP2, NPIPB5, NUP98, PRDX5, TYW1B, XKR9

Column: 12957_2026_4546_MOESM3_ESM.csv--Unnamed_278
Genes (19): ARHGAP4, CHI3L2, CHST15, CLEC14A, CSTF3, DVL1, F8A1, FAM180A, FIBP, ITGB1BP2, KIN, NDUFB5, OTUD3, PI3, RALGPS1, RRS1, SOAT1, SP6, ZNF622

Column: 12957_2026_4546_MOESM3_ESM.csv--Unnamed_279
Genes (16): C1orf35, C4B, CCDC3, CYLD, DAPL1, DDHD1, GJC3, HSD17B14, JCHAIN, LENG1, MISO1, PKIB, PNOC, SESN2, SETD9, SMIM13

Column: 12957_2026_4546_MOESM3_ESM.csv--Unnamed_280
Genes (19): ASPHD2, ASPRV1, CD160, CEMIP, CLDN1, CPLX1, DTX3, EHD4, LAX1, LLPH, LYL1, NOC4L, PMFBP1, RFESD, RHPN2, RPS18, RUNX2, TMEM179B, ZNF333

Column: 12957_2026_4546_MOESM3_ESM.csv--Unnamed_281
Genes (15): CARMIL2, CFAP68, COL7A1, DLL3, GPCPD1, HESX1, HGF, MZT2B, OPHN1, PLCL1, RFWD3, RRH, SERPINB2, SH2D3C, SLC35B3

Column: 12957_2026_4546_MOESM3_ESM.csv--Unnamed_282
Genes (19): BCL2L1, CAPRIN2, CMKLR2, CTSF, DENND3, F11R, FAM227A, LIMD2, METTL26, MNDA, MRPL30, P2RY8, PLEKHF1, PROM1, RPTOR, RRAGD, SHQ1, SLITRK2, TPP1

Column: 12957_2026_4546_MOESM3_ESM.csv--Unnamed_283
Genes (16): AKIP1, ARID3B, ATF7IP, CKB, CTNNB1, EFHB, IRX1, JAKMIP1, MAT2B, MRPS24, MRPS9, PAOX, PPDPF, SETD6, SLC2A11, SPOCK2

Column: 12957_2026_4546_MOESM3_ESM.csv--Unnamed_284
Genes (17): AGMAT, APCDD1L, BRMS1, CCDC30, DECR1, GSDMC, INAVA, KCNK1, KIF21A, MGAT5, MYO5C, PRKACB, SCRN2, TRIM44, TRIM66, TRMT10C, UBALD1

Column: 12957_2026_4546_MOESM3_ESM.csv--Unnamed_285
Genes (16): ANKRD29, BCAN, CARD10, CEBPA, CSKMT, DPP3, EDEM1, FKBP7, GADD45G, HECTD3, HK3, LPIN3, MCM7, SNX24, SPOUT1, ST6GALNAC4

Column: 12957_2026_4546_MOESM3_ESM.csv--Unnamed_286
Genes (15): CCDC160, CES4A, COLGALT2, CXCL9, EML4, GCNT4, LRIG1, NAA60, NDUFAF5, PLEKHJ1, PSMA5, RPL23A, SELENOH, STX1A, TMEM79

Column: 12957_2026_4546_MOESM3_ESM.csv--Unnamed_287
Genes (14): ATG9B, COX6B1, DAPK2, DPH2, GCA, ICOS, IRF5, ISOC2, MAST3, NELL2, RANBP17, SGK3, SS18L2, SYVN1

Column: 12957_2026_4546_MOESM3_ESM.csv--Unnamed_288
Genes (17): ARL11, CASKIN2, FFAR4, KCTD17, LCP1, LGALS1, LLGL2, MED31, MINDY3, N4BP2L1, NUDT8, PCDHGB3, PHEX, PYGL, RNF152, SBSPON, TSR3

Column: 12957_2026_4546_MOESM3_ESM.csv--Unnamed_289
Genes (16): ALDH2, ARHGAP25, CD5L, EYA4, HOXC12, KCNJ10, KCNJ13, KPNB1, KRT27, MED19, RAB40B, SH3RF3, SHROOM1, SLC25A53, SYK, UBE2J2

Column: 12957_2026_4546_MOESM3_ESM.csv--Unnamed_290
Genes (19): C19orf84, DIO2, DIPK2B, EVI2A, HAPLN3, IGLL5, IL17RA, MRPL16, NDUFB11, NEK11, RAB11A, RHOT2, SCG5, SCRN3, SIRT6, SLC2A11, SMO, TACC2, TMEM126B

Column: 12957_2026_4546_MOESM3_ESM.csv--Unnamed_291
Genes (13): BBS4, C21orf91, CLTRN, DPP7, FAM107B, GBP5, GIPC1, IMPA2, LIPG, LRRC8B, NFKBIZ, QTMAN, ZNF12

Column: 12957_2026_4546_MOESM3_ESM.csv--Unnamed_292
Genes (15): ADGRD1, C11orf24, C20orf96, CD300C, CLIP3, DBH, EFHD2, NIP7, PIK3R6, PPP1R16A, PTCH2, PTGDS, PUS7, ZBTB45, ZNF736

Column: 12957_2026_4546_MOESM3_ESM.csv--Unnamed_293
Genes (18): APLP1, BCAN, CCDC121, CIAO2B, EFNA3, FOCAD, MRPL11, NDUFA3, PRKX, PTGIR, PTPN7, RASAL1, RNF166, SNX5, THEM4, TNFRSF10A, UVSSA, YAE1

Column: 12957_2026_4546_MOESM3_ESM.csv--Unnamed_294
Genes (13): AP2A1, ARHGEF10L, CCRL2, JAML, KDM3A, MAP3K8, MUC20, NSUN6, NUP188, PRDM7, TTYH1, ZNF439, ZNF726

Column: 12957_2026_4546_MOESM3_ESM.csv--Unnamed_295
Genes (15): ACP1, ADAP1, ARHGEF19, CCR2, COMMD5, CSNK1D, CTSV, IFT54, MUS81, NBPF1, PRMT2, RBM4, SLC25A51, SYTL5, ZNF92

Column: 12957_2026_4546_MOESM3_ESM.csv--Unnamed_296
Genes (15): ADPGK, ASAP3, ASH2L, BBS1, CCNY, CD180, CEACAM4, CFAP20DC, FBXL15, GALNT6, HILPDA, SF3A2, TMC6, ZNF202, ZNF800

Column: 12957_2026_4546_MOESM3_ESM.csv--Unnamed_297
Genes (15): ARRDC5, ATXN10, CDH26, FTL, HS1BP3, HSP90B1, JOSD2, KCNJ10, NUCB2, NUDCD3, SCML1, TKFC, TTLL3, WASL, ZNF589

Column: 12957_2026_4546_MOESM3_ESM.csv--Unnamed_298
Genes (15): C5AR2, CD48, CHAC1, COX5B, EPS8, GFPT2, IMMT, ITK, LPXN, MAP7, MAPRE1, PRELID3A, SMO, TEKTIP1, TMEM45B

Column: 12957_2026_4546_MOESM3_ESM.csv--Unnamed_299
Genes (17): AACS, BMX, C7, DENND6B, EHBP1L1, FBXO22, MDH1, PPP2R1A, PRKD3, PSMD1, RORA, SLC6A16, SRPK3, TAGAP, TBC1D10C, TNPO3, ZFP69

Column: 12957_2026_4546_MOESM3_ESM.csv--Unnamed_300
Genes (14): ACTR5, C16orf86, CCDC191, CFLAR, CLDN7, ELOVL3, ERFE, IL20RB, NABP1, P2RX1, PITPNB, PTGES2, RAB11B, UBE3C
